Paper: PMC8080348
Gene lists read by software from the paper's tables and supplementary files (Rummagene). Names were converted to human gene symbols, whatever the organism studied; row order is not kept.

Column: 12887_2021_2680_MOESM1_ESM.docx-0-Gene
Caption: with exacerbation of hydrocephalus caused by VP shunt dysfunction (Fig. 1a and Supplemental figure **S1**)  Additional file 1: Figure S1. Head CT images before (A) and after (B) exacerbation of hydrocephalus. Figure S2. Serial ECG changes after admission. Table S1. List of 182 analyzed genes of NGS. Table S2. Silico predictive algorithms used in the study
Genes (179): ABCC9, ACAD9, ACADVL, ACTC1, ACTN2, ADAMTS1, ADAMTS9, AKAP9, AMPD1, ANK2, ARFGEF2, BAG3, BMP10, BMPR1A, BOLA3, BRAF, CACNA1C, CACNA2D1, CACNB2, CALR3, CAPN3, CASQ2, CASZ1, CAV3, CDKN1C, COL4A1, COL7A1, COQ8A, CPT2, CSRP3, CTNNA3, DAAM1, DAAM2, DES, DMD, DMPK, DNAJC19, DSC2, DSG2, DSP, DTNA, DVL1, EED, ELN, EMD, ERBB2, ERBB4, EZH2, FBN2, FGF16, FGF9, FGFR1, FGFR2, FKBP1A, FKBP1B, FKTN, FLNA, FXN, GAA, GATA4, GBE1, GFRA1, GFRA2, GLA, GPD1L, HADHA, HAS2, HBB, HCCS, HCN4, HEY2, HMGCL, ITGA7, JARID2, JUP, KCNE1, KCNE2, KCNE3, KCNH2, KCNJ2, KCNQ1, KRAS, LAMP2, LDB3, LMNA, LMX1B, LRPPRC, MADD, MBL2, MED1, MEST, MIB1, MIPEP, MLYCD, MMACHC, MRPS22, MTO1, MYBPC3, MYCN, MYH11, MYH6, MYH7, MYH7B, MYL2, MYL3, MYLK, MYOZ2, NEXN, NFATC1, NKX2-5, NNT, NR0B1, NRAS, NRG1, NSD1, NUMB, NUMBL, PKP2, PLEC, PLEKHM2, PLN, PMP22, POLG, PRDM16, PRKAG2, PTGS2, PTK2, PTPN11, RAD54L2, RAF1, RANGRF, RBM20, RIT1, RPS6KA3, RPS7, RYR1, RYR2, SCN1B, SCN3B, SCN4B, SCN5A, SCO2, SCRIB, SDHA, SDHAF1, SDHB, SDS, SGCD, SLC22A5, SLC25A20, SLC25A4, SLC25A5, SLC52A2, SMAD3, SMAD7, SMARCA4, SNTA1, SOS1, SQSTM1, STARD3, TBX20, TBX5, TCAP, TGFB3, TGFBR1, TGFBR2, TMEM43, TMEM70, TNNC1, TNNI3, TNNT2, TPM1, TTN, TTR, VANGL2, VCL, YAP1, YWHAE, ZNF25
